Paper: PMC10680327
Source: Rummagene, which extracts columns of genes from supplementary tables. Genes are given as human symbols even where the study used another organism, and not in the table's order.

Column: 13059_2023_3108_MOESM2_ESM.xlsx-1-gene
Caption: To investigate whether H3K4me3 enhancers exist in CRC, we performed ChIP-Seq analysis of H3K**2**  Additional file 2: Table S1. Information of gain and lost vm3Es in CRC
Genes (1026): PTGS2 EYA1 ARHGAP39 CBX4 SNRNP35 BCKDHB SYNGAP1 VRK2 CYP26A1 SALL1 DMRTA2 SLC22A2 ASCL2 SPATA13 ACTL7B TFF3 LARP1 CLK1 LDLRAD4 SDCCAG8 SLC1A3 ZNF184 SRC SULT2B1 KCNQ1 ZAP70 CTAGE1 PLAAT4 ALX1 LZTR1 PPP1R13L TAS2R41 MYBPC1 CNST ERCC4 STK31 TMEM52 FA2H APC2 SELENOM CDCA4 CFAP144 HTR1D CLDN2 CYRIB STXBP1 NAPEPLD PRR36 EIF2S3 SNTN GRIP2 NTSR1 C19orf81 TAAR2 MUC5B HES1 MYL12B CMBL CCDC69 LRRC74A S100A11 PRUNE2 PARD6B PLXDC2 ADGRG7 SYPL1 MET LNPK GATM ASB2 TAS2R38 LRTM2 MTURN CEACAM6 PIRT CIDEC BAIAP3 TTLL12 PALM2AKAP2 TNFRSF6B FSBP AGAP1 SBK2 KCNK7 EPHA10 ST6GALNAC1 SMG7 SH3PXD2A CD200 ZNF428 FOXP2 CYTH2 GRIN3B CCM2L MAST2 GPR137B UBE2F TBX3 WNT10A CCL3L1 DTNA TRIB1 HOXB1 FGF18 LRCOL1 SYNPO POMZP3 CXCL13 DUSP15 ZNF438 PLXNB2 DACH1 SLC25A18 MAFK SGIP1 CDKL3 EEPD1 JMJD1C IYD KLF4 MARS2 CATSPERB FER1L6 PRDM2 ZNF518A ST8SIA1 RMND5A SYTL3 LYZ MAPK11 CA8 SNX18 DNAJC15 FAM90A10 NOC2L TBC1D3H CWC27 SCML1 SNX30 SPMIP2 ETV5 FOXA1 TASOR2 PTPDC1 BMP4 RHOBTB3 IFFO2 GRHL2 ATP11B SP140L MGAM2 DNAJB6 LRG1 ARPC5 CHRM3 CLDN14 DBX1 KAT5 TNS1 ADRA1D GOLGA3 DLGAP1 ZNF57 GPRC5A IFI44L SPINDOC CEMIP2 SLC46A3 OR4D9 IL1R2 XRCC5 ZFAND2A PTPN21 DUSP4 EML4 SSBP3 ASCL5 CYP46A1 ANKRD61 RBM41 PTBP3 KNL1 TMSB10 SPTBN2 MCPH1 FOXF2 C1orf116 KLF5 ZNF787 B3GNT5 CACTIN ZSWIM6 PTBP1 EPHA1 PDP1 DRC1 THSD4 MGAM ONECUT3 TMPRSS13 MAP3K7 SELENOK YIPF4 HDAC8 SRF VSIG2 ZNF606 BMAL1 E2F2 NAMPT TNFRSF10C CORO1A TTC5 BCL2 PXDNL DMRT2 CEBPD MUC4 KCNJ2 CYP2W1 C6orf132 ZFHX3 H2BC9 SARAF TEX44 IFT122 ZSWIM5 SDHD XKR9 PTPRS SPRING1 HIVEP2 DST MAP2K3 FOXD4L4 MYOM3 CDCA2 SPTSSA SRGN KIF25 OR13G1 KLF6 DGKG PPP1R14A TANK SIGLEC15 RPS6KA2 FOXQ1 PRMT2IP IQCF6 ELK3 VNN1 SLC45A4 KAZN XDH THEM4 CCL3L3 TGFBR3 PIWIL1 TST SMAD7 MAEA TRMT61A KDM4B MAP3K13 KCNU1 GTF2H5 SCGB1A1 ICAM2 TMC7 CTR9 ZSCAN4 RUBCNL SOWAHB LMTK3 SSUH2 FOXK1 OR2F1 SPOCD1 INPP4B MRM1 SGTA ISL2 TTLL2 ASPSCR1 EFNA5 WFDC11 MYO15B ZNF423 PRR5L SLMAP INSIG1 CPXM1 OR5M11 SLC15A2 PRKAG2 DAB2IP CD180 IGFBP2 EGLN3 SLC7A7 TNK1 PAK1 CAPZA2 SLAMF1 ZNF722 BAG3 ST18 AOC1 BTNL9 NAB1 IRGC NEK7 ZBTB16 BARX1 TMEM185B ZBED1 GFI1 CD34 SPRY1 BUB3 USP32 BCOR CACNA1I WDR45B CCDC8 PARP14 TRMT9B PTER GREM2 TRIM2 RFC3 CCND1 SBNO2 RPS6KA3 NXPE2 PNMA1 RSAD1 HAS2 RASAL2 DSP MTERF4 NHS PGBDF CRYBA2 MBP POLI OVCH1 NECTIN4 UCN ARHGEF16 ALKBH5 FGF9 SNX10 NRP1 PLAAT5 CNTN3 SMOX AMACR PDCD6IP AQP9 TMC6 FSHR DOCK9 CYCS ST6GALNAC6 DAB2 PLEKHF2 MAP7D1 C8orf74 APBB2 AREG PSRC1 KCTD15 P2RX2 METTL27 CCL28 GSX1 DCN CXCL11 ARHGEF12 ITPRIPL2 ARAP3 KIF7 MMP7 SYK TSPAN3 MYLK COL6A1 FAM53A RASA3 BATF3 PTPN4 SVOP COMTD1 NAV1 FAM53B CCDC92B CD300A INPP1 FDPS GALNT5 CHKA CREB3L1 VPS54 VSTM2L TXNRD1 MAP1LC3A TBX4 C1QL1 TBC1D5 NAA35 OSCAR LRRC23 PGAP6 AHNAK BEX3 AGR3 NNMT ERRFI1 TFDP2 LMOD3 SVOPL NOD2 EEF2KMT PDPK1 NCOR2 TSPAN8 WWP1 IQANK1 CSTB ABLIM2 FGF21 GUK1 CNOT11 ITGB6 AMHR2 LCN15 MZB1 MLX DUSP14 IGF2BP3 FAM50B ERGIC3 RNASEH2C PTK6 NCEH1 MGAT3 SOX1 TRIM43 GPR22 CRACD NTPCR GNE SPDYC GP9 PODXL HDAC2 CFAP69 NHSL1 DCAKD OVGP1 MSX2 ENTREP1 GADD45G ZFYVE9 ARHGEF38 SEC16B RIOX2 PPP4R3A MGAT5 TBC1D32 CALCR MICU2 IDO2 LGALS3BP SOX8 RIN2 TPD52 TNFAIP8 FRMD3 PMEPA1 PARP8 NEDD4 HOXD10 SYF2 AQP2 UXS1 HLA-DRB1 UBE2V1 DUT GZMB COL9A2 GSDMD ZMYND11 MRPL33 LRRC9 NKAIN3 MID1 BCL2L14 MAGEB17 ABHD2 MRTFA DNAH5 TBC1D16 KRT86 ZBTB18 ZBTB10 CYP2B6 P3H2 LAPTM4A VEGFA APOBEC4 IRS2 EVA1B DGKB FOXD1 SPINK1 TMC1 CENPO MOB2 ZNF536 HIC1 N4BP3 SLC19A2 MTIF3 SPON2 FAR2 NOD1 EIPR1 TCF7 MAN1A2 TMEM54 PDE4D GPR20 GMCL1 EPS8 MYOM1 ZNF800 UBE2V2 AFG2A SF3A2 TTC8 NUDCD1 HOXA3 GADD45B MAMSTR TAB1 PIK3CB CARNS1 THBS1 AMN CABLES1 ATG9B PTDSS2 CPN2 SPMIP3 RAP2B GRAMD1B CFAP46 STAM HRH1 CD300LG RGMB STOML3 ADAT3 NKPD1 TFAP2A PITX2 PDXDC1 BMPER NXPE4 SLC8A1 PYCR1 HSD3B7 SEMA3A NRN1 EVX1 DDX3X KCNQ4 PDE3A HTATIP2 ATP11A IFT88 NEU4 PREP KIAA1217 SEMA3D GTF2IRD1 IGSF9B HIP1 FLT1 MAPK15 NINJ2 MAP3K10 ATXN10 MRPL15 NACA2 CCZ1B DYNLRB2 IVNS1ABP NPIPA3 RPL9 ATP6V1H CSNK2A2IP SPMIP1 HS6ST2 WDR18 RNF133 GCNT2 SIPA1L1 MYO1C AXIN2 ZNF417 KCMF1 C1orf105 ADAM9 WFDC1 SLAMF8 CLDN1 COL28A1 ABR GPC4 HS6ST1 SH3KBP1 RNF182 FOXN2 CACUL1 ASPG ATP8B2 ZNF219 CCDC175 GLI4 SLC3A1 ETV4 CHSY1 TRPM4 AHR CD37 SMTN CCL21 LMTK2 GRHL3 PKN2 ZP2 FLII SAMD11 KALRN ZFP90 NAA20 IL16 CCDC192 CHST5 ZNF462 PCDHB1 TAF1B PTGES3L-AARSD1 PHLDA1 CBFA2T3 SNN CDK5R1 EIF4EBP2 KRT83 ANXA1 ATXN7 AP1S1 LHFPL2 KIAA1549 CRIPTO ZDHHC6 MAP7 POF1B ARL4A ZCCHC4 DDX18 OR2B11 NOL4 OTUB1 FMN1 AGPAT2 SNX29 ZDHHC22 OAT LRATD2 KLHL31 ZNF689 EED PDXK TMTC2 GABRB1 SERPINE1 APBA1 PRSS38 TBX15 EIF1 TEAD1 SSTR5 SDE2 RTKN NUMBL C20orf144 NCALD C1GALT1C1 LILRB3 CCNP CLCN4 SFMBT1 RAD51B NECTIN1 WEE1 APOBEC3A SMARCA2 CIMIP1 PAX8 ABCA13 TRIM5 PROCR CORO1C BAMBI TTC16 ADAP1 MTDH AFDN RUNX1 SNX31 C8orf89 RDH12 PDHX COPRS PIK3CG AHRR CYP24A1 HMX3 CDCA7 GRIN2D FAM124B SLITRK3 SPRY2 CORO6 ISYNA1 NCOA2 FGFR2 HMCN2 PODN PRKCG SPON1 UST TMEM150B ZC3H7A IGFL3 FGD6 SLC39A10 FOXL1 KCTD3 ITGA6 VDAC3 LZTS3 EPB41L4B SIPA1L3 CTNNBIP1 SOWAHA IFT74 AOAH HMCN1 APP CDV3 SIX1 PNLIPRP2 WASF3 FGFRL1 IGF2BP1 ASS1 HS3ST5 STPG4 FHL1 AKNAD1 THRB CPEB3 RAET1G RFX8 KIAA0513 MAP3K7CL SLC25A37 VAPA C16orf95 CALM2 H4C8 KDM7A SPIRE1 STX2 EPPK1 UTS2 CYP2E1 SPIDR MAP3K6 TGM2 XIRP2 AGAP3 MTAP WFDC12 IL40 PLCXD1 ATP9A FREM1 SH3GL2 NR3C2 CCNJL ACP3 FAM241A KCNMB4 PSPH YWHAZ SELENBP1 FBXW10B CACNA1C SCUBE3 MRPS28 CLDN23 MFSD6 TLR4 CST7 PCCA NFE2L3 SBK3 GNA11 GPR6 HOXA2 TRIM74 DEK CADPS2 WFS1 COLGALT1 CAPS2 TMEM62 ZSCAN10 PLEKHA5 CIROZ GTF3A SLC66A3 CP MRPS23 RPE65 PITPNM2 TLR5 SSH2 SCML4 PABPC1 GNA12 USP9X TULP2 PLCB4 C9orf72 TFAP2C KDM6B NAT2 DHRS12 GDA SUOX C7orf25 QTGAL ABHD12 CLNK KIF5B PPFIA3 B3GNT7 DNAH17 TMEM161A DRD1 PTP4A3 NYNRIN DTNBP1 SMPD3 DCAF1 CCPG1 ARHGAP23 NFIX PPP1R14C SLC4A3 ADRB1 HSD17B10 LYZL2 CREB5 CST9 GOLGA6L9 ANK1 CASK INHBA IRX2 ZNF267 KSR1 DCP1A TG KLF13 CHST15 ANKRD62 MMP8 NOTCH3 PPIF HECTD1 CHMP6 TMEM17 ATP2A3 PRLR UNC5A AARS1 TEKT5 MECOM RASSF2 PKP1 EPOP NR2F2 RABGAP1L NTMT1 FCGR2A SH3BP4 LAIR2 UGT2B7 B4GALT5 ALOX15B MATCAP2 C5orf47 MOGAT1 LGSN ZFTA PRXL2B HMGA2 PCDHAC2 HROB SATB2 ISL1 INSL3 EFNB2 REXO1 SMO MAF GPT PPP2R5C ELN SLC30A5 TENT5C PAX9 PWWP2B CBR4 LAG3 MATN2 ORAI3 NR5A2 LBP CSGALNACT1 STING1 TOP1MT NKX2-3 CBX8 GMPR MDFI RNF43 ZNF629 CCDC182 BANP OSGIN2 SKIL OTUD7A TRABD ITM2C WT1 BCAS4 OSR1 NEURL3 PLSCR2 DLAT NKD2 CXXC5 KCTD6 SNED1 ZC3H12D FBXL14 KIF16B MYMX NLRP3 ZNF860 EHD2 KCNK18 RBBP8NL ATF7IP GRK7 ROR2 DARS1 TGS1 FAM20C MMP23B LGALS9 RREB1 GSTK1 ECHDC3 AKR1E2 NPY TNFSF18 BAIAP2L1 SAXO5 MAB21L1 LIAT1 EREG TTC6 GAREM2 ANKRD60 KLHL29 FAM133B KCP DIP2C LYN DPEP1 ADGRL1 SEMA6B TRIM29 TESC ASAP2 HNF4A GRIN1 ZNF280C NUDT12 BLVRA UBE2I STARD9 NKAIN2 PYGB NPSR1
